Paper: PMC8232227
Source: Rummagene, which extracts columns of genes from supplementary tables. Genes are given as human symbols even where the study used another organism, and not in the table's order.

Column: Table_2.xlsx-Sheet1-Symbol
Caption: which 6 lncRNAs, 295 miRNAs and 573 mRNAs met the screening threshold criteria ( **Table S2**)  DERs obtained from meeting the threshold conditions  Click here for additional data file
Genes (568): AADAC, ABCA10, ABCA8, ABCB11, ABCB5, ABCC12, ABCC8, ACOT12, ACOT6, ACSM2A, ACSM2B, ACTL8, ACVR1C, ADAMTS20, ADCY8, ADH1A, ADH1C, ADH4, ADRA1A, AFP, AGR3, AGXT, ALAS2, ALB, ALLC, AMTN, ANGPT4, ANGPTL5, ANGPTL7, ANKFN1, ANKRD30A, ANKRD30B, ANKRD34C, APOB, AQP10, AQP7, ARHGAP36, ARL14, ARL5C, ARPP21, ASB11, ASB15, ATP1A2, ATP4B, AWAT1, B3GALT1, BAAT, BMP3, BOLL, BRDT, BTNL2, C11orf87, C14orf180, C1QTNF9, C1orf105, C20orf141, C6, C8B, CA10, CA4, CADM2, CALN1, CALR3, CAPZA3, CASP12, CAV3, CBLN4, CCDC83, CCK, CCL11, CCL16, CCL25, CCL7, CDH10, CDH12, CDH18, CDK5R2, CEACAM16, CEACAM20, CELF6, CHRNA2, CHRNA6, CIDEA, CIDEC, CLCA4, CLDN6, CLEC3A, CLEC4M, CLEC6A, CLPS, CLRN1, CLVS2, CMA1, CMTM5, COL10A1, COX6A2, CPA1, CPB1, CRIP1, CRISP2, CRYBA2, CSAG1, CSF2, CSF3, CSMD1, CSN1S1, CSNK1A1L, CST1, CST4, CST9, CST9L, CYP1A1, CYP2A13, CYP2A6, CYP2A7, CYP3A4, CYP3A43, CYP4A11, CYP4F12, CYP4F2, CYP4F8, CYP7A1, DACH2, DAZL, DBX2, DCD, DGAT2L6, DGKK, DKK4, DLGAP2, DLK1, DMBX1, DMRT1, DMRTA2, DNAH9, DPP6, DRD1, DSCAM, DSG4, DYDC1, EDDM3B, EDN3, EFNA2, ELANE, ENTHD1, EPB42, EPHA5, EPHA8, EPS8L3, EPYC, ERBB4, FABP6, FADS6, FAM163A, FAM163B, FAM180B, FAM187B, FAM81B, FBXO40, FCAMR, FCN2, FGB, FGF10, FGF19, FGF20, FGF5, FGG, FOXB1, FOXD3, FOXE1, FOXE3, FOXG1, FOXI2, FRMD1, FRMPD2, FSD1, G6PC2, GABRA2, GABRA3, GABRA5, GABRB1, GABRG1, GAL3ST2, GALR1, GALR2, GALR3, GARIN6, GAS2L2, GBA3, GBX2, GCGR, GDF10, GHRH, GJA3, GJB6, GLP2R, GLRA3, GLYAT, GNAT1, GNG13, GNG8, GP2, GPD1, GPHA2, GPM6A, GPR142, GPR52, GRIA1, GRIA4, GRM3, GRM7, GRPR, GSTA3, GTSF1L, GUCA1A, GYS2, HAO2, HAPLN1, HBD, HBE1, HCN1, HEPACAM, HEPACAM2, HHATL, HMGCS2, HNRNPCL1, HOGA1, HORMAD1, HOXB1, HOXB13, HPR, HPSE2, HS3ST4, HSD17B13, HSD3B2, HSFX1, HTR1D, HTR4, IBSP, IFITM5, IFNB1, IGDCC3, IGF2BP1, IGF2BP3, IGFBP1, IL17C, IL19, IL1RAPL1, IL1RAPL2, IL25, IL31RA, IL4, IL5, INA, INSL6, INSM2, IRS4, ISL2, IVL, KCNA1, KCNC2, KCNJ13, KCNJ16, KCNJ3, KCNJ6, KCNK9, KCNMB2, KCTD4, KCTD8, KLF1, KLHDC7A, KLHL33, KLK3, KNG1, KRT2, KRT222, KRT24, KRT3, KRT32, KRT37, KRT75, KRT85, KY, LCN1, LCN10, LCN6, LDLRAD1, LEP, LGALS12, LGI1, LGSN, LHFPL5, LHX1, LHX2, LHX8, LHX9, LMOD2, LMX1A, LRRC31, LRRC3B, LRRTM1, LRRTM4, LRTM2, LUZP2, LYZL2, MAB21L2, MAFA, MAG, MAGEA11, MAS1, MAS1L, MASP1, MCCD1, MEPE, MGAT4C, MIOX, MMP1, MMP13, MMP27, MPPED1, MRAP, MS4A15, MS4A18, MT1H, MT3, MUC2, MUC21, MUC5AC, MUC6, MUC7, MYH1, MYH2, MYH6, MYH7, MYL7, MYLK2, MYOC, MYOCD, MYOG, MYOZ2, NEUROG2, NGB, NHLH2, NKX2-2, NKX2-5, NKX6-3, NLGN1, NLRP5, NLRP8, NMU, NMUR2, NOVA1, NPBWR1, NPHS1, NPY2R, NPY5R, NR0B2, NRSN1, NT5C1A, NTS, NTSR1, NTSR2, NXPH1, OIT3, OPN4, OR2AE1, OR2B6, OR2C1, OR2L13, OR2T8, OR3A2, OR5K2, OR8S1, OTOR, OTOS, OTP, OVCH1, OVCH2, PABPN1L, PADI6, PAPOLB, PAX1, PAX7, PCDH11X, PCDH15, PCDH20, PCK1, PCSK2, PENK, PGBDF, PGLYRP4, PGR, PHF21B, PHGR1, PIGR, PIK3R2, PIP, PKHD1L1, PLAC1, PLCXD3, PLCZ1, PLD5, PLIN1, PLIN4, PLK5, PMCH, POTEC, POTEH, POU3F2, POU3F3, POU4F1, PRAME, PRLH, PROK1, PROKR1, PRSS1, PRSS37, PRSS57, PRTN3, PSG5, PTCHD3, PTPRQ, PTPRT, RBFOX1, RBP3, RBPJL, RFPL4B, RFX6, RHAG, RHOXF1, RIMBP2, RNASE10, RNASE13, RNF151, RNF186, ROS1, RP1, RPE65, RSPO2, RTBDN, RUMY4, RXFP3, RXRG, S100A7A, S100G, SBSN, SCARA5, SCGB1D2, SCGB2A2, SCGN, SCN2B, SCN3A, SCN7A, SCT, SCTR, SEL1L2, SERPINA11, SERPINA6, SERPINI2, SGCG, SHD, SHISA8, SHOX, SLC13A2, SLC14A2, SLC16A12, SLC17A3, SLC22A10, SLC22A25, SLC24A2, SLC25A47, SLC26A3, SLC38A8, SLC5A7, SLC7A14, SLC7A3, SLC7A4, SLCO1A2, SLITRK3, SNCB, SNTN, SOHLH1, SORCS1, SOST, SPATA4, SPDYC, SPHKAP, SPIC, SPINK13, SPINK14, SPINK4, SPINK8, SPINK9, SPMAP1, SPMIP5, SPOCK3, SSTR1, STAB2, STH, SYCE1, SYCP1, SYNGR4, SYT10, SYT9, SYTL5, TAC1, TARDBP, TAS2R3, TAS2R50, TAT, TBR1, TBX22, TCEAL2, TCEAL6, TCERG1L, TCF21, TDO2, TERT, TEX101, TEX15, TEX19, TFF1, TIMP4, TMEFF1, TMEFF2, TMEM132C, TMEM151A, TMEM215, TMPRSS7, TNMD, TP53AIP1, TPSG1, TRDN, TREH, TRHDE, TRIM15, TRIML2, TRPM1, TRPM5, TSPYL6, TTC29, TTC6, TTR, TUBB3, UCP1, UGT2B11, UGT2B15, UGT2B28, UGT2B4, UMOD, UNC13C, UPK1B, VGF, VSTM2A, VWA5B1, VWC2, WDR72, WFDC6, WFIKKN2, WT1, XIRP1, ZAR1L, ZBTB16, ZNF536, ZNF729, ZP2, ZPBP, ZSCAN4

Column: Table_8.xlsx-gene-chemical-net-GeneSymbol
Caption: the 8 DEGs selected for construction of the PS model ( Figure 7A and **Table S8**)  Correlation of the PS model characteristic features with small-molecule inhibitors from CTD database  Click here for additional data file
Genes (6): ABCB11, DBX2, MYH7, POU4F1, TARDBP, TIMP4

Column: Table_4.xlsx-lncRNA-mRNA-cor-0_4-miRNA
Caption: 158 pairs between DElncRNAs and DEmRNAs and 369 pairs between DEmiRNAs and DEmRNAs ( **Table S4**)  Connection relationship of coexpression ceRNA regulatory network  Click here for additional data file
Genes (97): ABCA10, ABCA8, ABCB11, ABCC8, ADH4, ADRA1A, ANKRD30A, APOB, AQP7, ATP1A2, C14orf180, C1QTNF9, C6, CA4, CASP12, CCL16, CCL7, CLEC6A, CLVS2, CMA1, CMTM5, CPB1, CYP4A11, CYP4F8, DBX2, EFNA2, EPHA5, ERBB4, FAM180B, FBXO40, FCN2, FGF10, GABRA2, GDF10, GP2, GPD1, GRIA4, GTSF1L, HAO2, HEPACAM, HMGCS2, HORMAD1, HPSE2, HSD17B13, IGDCC3, IL1RAPL1, KCNC2, KLHDC7A, KRT222, LCN6, LGALS12, LRRTM1, LUZP2, MASP1, MRAP, MYH1, MYH2, MYH6, MYH7, MYOC, MYOCD, NHLH2, NOVA1, NPY2R, NXPH1, OVCH2, PCK1, PGR, PLCXD3, PLD5, PLIN1, PLIN4, POU4F1, PTPRT, ROS1, RXRG, SCARA5, SCN2B, SCN7A, SCTR, SHD, SLC26A3, SPIC, SPINK14, SPMIP5, STAB2, TCERG1L, TIMP4, TMEM132C, TNMD, TP53AIP1, TPSG1, TREH, TRHDE, TTC6, VGF, ZP2

Column: Table_4.xlsx-miRNA-mRNA-0_4-mRNA
Genes (124): ABCA10, ABCA8, ABCB11, ABCB5, ABCC8, ADH1C, ADH4, ADRA1A, ANKRD30A, APOB, AQP7, ATP1A2, B3GALT1, C14orf180, C1QTNF9, C6, CA4, CASP12, CCL16, CCL7, CIDEA, CIDEC, CLEC6A, CLVS2, CMA1, CMTM5, CPA1, CPB1, CYP4A11, CYP4F12, CYP4F8, DBX2, DNAH9, EFNA2, EPHA5, ERBB4, FAM180B, FBXO40, FCN2, FGF10, FOXI2, GABRA2, GDF10, GLP2R, GP2, GPD1, GRIA4, GTSF1L, HAO2, HEPACAM, HMGCS2, HORMAD1, HPSE2, HSD17B13, IFNB1, IGDCC3, IGF2BP3, IL1RAPL1, KCNC2, KLHDC7A, KRT222, LCN6, LDLRAD1, LEP, LGALS12, LHFPL5, LRRTM1, LUZP2, MASP1, MMP1, MMP13, MRAP, MYH1, MYH2, MYH6, MYH7, MYOC, MYOCD, NHLH2, NLRP8, NOVA1, NPY2R, NXPH1, OTOS, OVCH2, PCK1, PENK, PGR, PLCXD3, PLD5, PLIN1, PLIN4, POU4F1, PTPRT, ROS1, RXRG, SCARA5, SCN2B, SCN7A, SCTR, SHD, SLC16A12, SLC26A3, SLC7A3, SPIC, SPINK14, SPINK8, SPMIP5, STAB2, TCERG1L, TIMP4, TMEM132C, TNMD, TP53AIP1, TPSG1, TREH, TRHDE, TTC6, TUBB3, UMOD, UNC13C, VGF, ZBTB16, ZP2

Column: fonc-11-681946.nxml--Symbol
Caption: with survival prognosis, including DBX2, MYH7, TARDBP, POU4F1, ABCB11, LHFPL5, TRHDE and TIMP4 ( **Table 2**)  Univariate and multivariate analyses of independent prognostic mRNAsHRDBX2MYH7TARDBPPOU4F1ABCB11LHFPL5TRHDETIMP4
Genes (9): ABCB11, DBX2, HR, LHFPL5, MYH7, POU4F1, TARDBP, TIMP4, TRHDE

Column: Table_3.xlsx-DEmiRNA-DEmRNA-negative-geneName
Caption: we retained only the pairs exhibiting opposite expression trends, yielding total 19 pairs ( **Table S3**)  Connection relationship of targeted ceRNA regulatory network  Click here for additional data file
Genes (24): ACVR1C, AMTN, EPHA5, ERBB4, FOXG1, GPM6A, IGF2BP1, IGF2BP3, LHX8, NHLH2, NKX2-2, NLGN1, OTP, PIK3R2, POU3F2, POU4F1, PRAME, RSPO2, SPINK13, TARDBP, TDO2, TEX15, TEX19, TMEFF1

Column: Table_5.xlsx-unicox-infor-sig-Symbol
Caption: were significantly associated with survival prognosis were identified by univariate Cox regression analysis ( **Table S5**)  mRNAs in ceRNA network associated with survival prognosis  Click here for additional data file
Genes (12): ABCB11, CA4, CCL16, DBX2, LHFPL5, MYH6, MYH7, POU4F1, SPINK8, TARDBP, TIMP4, TRHDE
